Paper: PMC10685373
Source: Rummagene, which extracts columns of genes from supplementary tables. Genes are given as human symbols even where the study used another organism, and not in the table's order.

Column: mmc7.txt--Necroptosis
Caption: Multimedia component 7
Genes (159): TNFRSF10A, GLUD1, PLA2G4F, JAK2, CHMP4B, IRF9, PLA2G4C, H2AB2, H2AC21, FAS, VDAC3, STAT2, STAT1, IFNA7, H2AC6, RNF103-CHMP3, PPID, TYK2, PLA2G4D, BID, RBCK1, BCL2, CASP1, TNFRSF10B, RIPK3, PYGL, BIRC3, SLC25A5, H2AC8, CAMK2G, H2AB1, IFNA17, CHMP4C, TRAF2, CHMP5, IFNA21, H2AC16, IFNA10, H2AC18, IFNA2, MLKL, TNFRSF1A, MACROH2A1, HMGB1, IFNA14, USP21, TLR3, PYGM, CHMP2A, ZBP1, FASLG, STAT6, IFNA13, SPATA2, H2AC4, JMJD7-PLA2G4B, IL33, H2AC1, PPIA, HSP90AB1, IFNA16, MACROH2A2, SPATA2L, TRPM7, H2AC13, IFNA4, TICAM2, MAPK9, ALOX15, TRADD, H2AC12, DNM1L, PLA2G4A, H2AZ1, IFNA5, AIFM1, PYGB, H2AC15, CASP8, IFNB1, RNF31, IL1A, XIAP, MAPK10, FADD, TNFSF10, STAT3, IFNAR1, H2AC14, STAT4, SLC25A4, IL1B, BIRC2, CHMP4A, VDAC2, PLA2G4B, H2AC25, IFNG, H2AC11, RIPK1, CFLAR, H2AX, H2AZ2, PLA2G4E, IFNA1, SHARPIN, VPS4B, FAF1, CYLD, CYBB, MAPK8, SLC25A6, CHMP1B, H2AC20, CHMP2B, PYCARD, SQSTM1, GLUL, IFNA8, H2AC7, GLUD2, PGAM5, TNF, TRAF5, FTL, H2AC19, FTH1, JAK3, TNFAIP3, CHMP7, IFNA6, PARP1, CHMP3, IFNGR1, HSP90AA1, VDAC1, EIF2AK2, SMPD1, NLRP3, CAMK2D, TLR4, H2AB3, STAT5B, H2AJ, SLC25A31, IFNAR2, CAPN2, CHMP1A, TICAM1, CAMK2B, CAMK2A, CAPN1, VPS4A, JAK1, BAX, IFNGR2, CHMP6, H2AC17, STAT5A
